Gene lists read by software from the paper's tables and supplementary files (Rummagene). Names were converted to human gene symbols, whatever the organism studied; row order is not kept.

Genes (33): SOX9, ERBB2, TSHZ3, BCL2, IL6, XIAP, MMP1, MMP13, MMP3, ATG5, SOX4, FOXO1, ADAM17, MMP14, FGFR3, ACAN, TP53INP1, MAP3K9, GAS1, TLR4, HDAC4, HOXD10, ANKH, ATG7, SIRT1, MMP9, SMAD3, MMP2, TRAF6, ADAMTS5, ARID2, GDF5, CDKN1B
Column: 13075_2020_Article_2353.nxml--Target_s
Caption: of miRNAs and mRNAs results in a decreased expression of the target proteins [31, 3**2**]  Experimentally verified miRNAs associated with IDDFADD, caspase-3ERK1/2, TCF7L2, MMP-16PTENPTEN, PDCD4PTENPI3KSOX4SOX9, JunDSOX9SOX9CDKN1BMAP3K9FOXO1XIAPERBB2GDF5Bcl-2Bcl-2Bcl-9TP53INP1ERαFOXO3, TRPS1BMP-Smad pathwaySIRT1ADAM17BaxATG5ATG7HOXD10ARID2GAS1ERFFI1HDAC4TSHZ3GDF5SMAD3ANKHADAMTS5MMP1MMP2MMP3MMP9MMP13MMP14IL-6FGFR3TRAF6CHSY1/2/3ACANLRP1,β-catenin, EP300TLR4

Paper: PMC7667735
